Paper: PMC8993555
Gene lists read by software from the paper's tables and supplementary files (Rummagene). Names were converted to human gene symbols, whatever the organism studied; row order is not kept.

Column: JO2022-7633720.nxml--Biomarker
Caption: macrophages (CD163, VSIG4, MS4A4A), endothelial cells (CDH5), and T-cell NK (CD56, FCGR3A) in HNSCC (**Table 1**)  Analysis of correlation between EPHX3 and HNSCC immune cell biomarkers (∗ indicates p < 0.05)CD8A-0.11CD4-0.092NOS2-0.14CD56CD34−0.095CD14
Genes (6): CD34, CD8A, NOS2, CD14, CD4, NCAM1
